Paper: PMC8287557
Gene lists read by software from the paper's tables and supplementary files (Rummagene). Names were converted to human gene symbols, whatever the organism studied; row order is not kept.

Column: 13073_2021_933_MOESM7_ESM.xlsx-Table_S6-Table_S6
Caption: on the expression patterns capturing progressive changes related to PTS (Fig. 3C, Additional file **7**)  Additional file 7: Table S6. Genes clustered by pseudo time analysis
Genes (601): IRS2, ADGRG1, STK38L, CX3CR1, PLD1, USP6NL, MAP3K5, AEBP2, KAT2B, GALNT10, SESN3, GPCPD1, OGFRL1, SRGAP2B, FAM177B, CLEC2D, TBC1D14, MAP2K1, OLR1, PSMA1, UBASH3B, FNBP1L, NPL, BMPR1A, RPS24, SKAP2, AKAP13, STIM2, STRBP, IRAK3, RALGPS2, AXL, MALT1, ITGAX, APLP2, IKZF1, CST3, IFI16, LY86, JAK2, C1QC, PYGL, PRKAG2, ST3GAL6, KLHL2, KCNK13, CSF3R, PCNX2, KLHL6, MDM2, CD58, RTN3, BHLHE41, ME2, ATP1B3, SETBP1, ADCY7, DTNA, CARMIL1, PPM1L, CMKLR1, CTSS, RUBCNL, IL4R, CD53, ATF7IP2, TGFBR2, FOXP2, NSF, DOCK7, MYOF, FMNL3, GLCCI1, TRPM2, DOCK8, XKR6, FMN1, RUNX2, SERPINE1, PPP3CA, CAMK2D, CHST15, BACH1, MPZL1, CMTM7, RPL37A, PRKCA, NHSL1, LPAR1, ETV5, ELOVL5, RGS12, TRPS1, TFEC, LARGE1, RIN3, PLCL2, SEC14L1, RASGEF1C, RPL18, ARHGAP24, SLC8A1, GNG7, HSP90AA1, MIS18BP1, SLC16A10, C3, TIAM2, KCNQ1, LHFPL2, PTPRC, NRXN3, FNDC3B, IRAG2, PLCG2, RPLP1, MTUS1, ATP10D, CHSY1, ST8SIA4, MGAT4A, ARHGEF6, VAV1, ABR, FAM149A, LAPTM5, NFATC2, RPL13A, RBPJ, STK10, LRP1B, NEDD4L, TLN2, IL1RAP, CADM1, SLC2A5, PTPRM, ULK4, RAPGEF1, DISC1, LIMK2, B2M, RPL10, ZNF618, RAB31, IGSF21, RASSF8, TFRC, GNAS, ALPK1, HECTD2, TLR1, DDX60L, ABCA1, GAB3, STAB1, MSI2, ANOS1, KLHL5, ALOX5, MS4A6A, ST18, SUSD6, TTR, FLI1, FCGR3A, SLC2A3, TNFAIP8, RPS9, TNFRSF1B, GRAMD1B, LRRC4C, CERS6, MAP3K8, FRMD4B, ARHGAP22, SDK1, MACROD2, MAP3K1, MIA2, LRMDA, PRKCE, TMEM131L, RREB1, CREM, LRRK2, PLXNC1, GAPDH, PTPRE, C1QB, EPB41L3, NAV3, PELI2, ELL2, PDGFC, CNOT6L, SCIN, TENM4, PALD1, MSN, TPK1, MICU1, KHDRBS3, EEIG2, GPD2, ST6GAL1, RPS23, SAT1, TPRG1, SIPA1L1, ERC2, SMAP2, H2AC6, NBEA, ROCK2, SRGAP2, SP110, MGAT1, PTPRD, RNF149, E2F3, ARHGAP6, ARHGAP25, DOP1B, RPL32, ANXA4, USP53, PAG1, ADAP2, ARHGEF11, PGM5, CAMK1D, LDLRAD4, LRRFIP1, RFX3, TBC1D1, HSPH1, ADAM28, PHACTR1, SOCS6, IL18, BNC2, IQGAP2, SMAP1, SLC11A1, SUPT3H, PBX3, GK, PLSCR1, FAR2, TANC1, RPL19, ZFP36L2, DENND3, ZNF710, PLPP1, INPP4A, ST6GALNAC3, KYNU, ASPH, PRKCH, LYN, XYLT1, ARHGAP31, GSAP, PARVG, PARP8, CHST11, BMP2K, ZNF106, ZC3HAV1, MNAT1, B3GNT5, FAM13A, EEF1A1, LRRK1, MBP, ZNF331, RUNX1, USP25, DCAF6, HDAC9, AOAH, CTSB, CSF1R, FCGBP, CYBA, CHSY3, EXT1, MKNK1, RPS6KA3, HIPK3, HAVCR2, UTY, CSF2RA, ARHGAP26, TXNRD1, HS3ST4, GPRIN3, PDE3B, PLA2G4A, ZNF804A, CPED1, PITPNC1, RYR1, ZFP36L1, ARL15, VSIR, ATP8B4, PCED1B, PI4KA, POU2F2, ITPR1, ACTB, R3HDM1, DNAJB6, DOCK11, DSCAM, SLC9A9, GRK3, NCKAP5, PDE4D, ITGA9, TBC1D4, FARP1, SERPINB9, HSPB1, ANO6, SAMHD1, SLA, PHACTR2, KCNIP4, PFKFB3, FYB1, UST, RPS8, TBC1D8, OTULINL, SLCO2B1, CD163, PLAGL1, SMYD3, CACNA1A, RPL28, SLC2A13, P2RY12, USP3, CENPP, FTH1, STXBP5, PTPRG, LPAR6, NAMPT, ETS2, CYRIA, FGD4, TRIM22, SP100, PLXDC2, PTPN1, SGK1, EDA, SLC4A7, APOE, SMAD3, HK2, HSP90AB1, GLDN, REL, ATP2B1, CLEC7A, IFI44L, SPP1, XRCC4, DIAPH2, TBC1D9, SRBD1, ADGRE2, RALGAPA2, WIPF1, FRMD4A, RPS6, ZFHX3, TRAF3, ABHD3, PLEKHA7, CSGALNACT1, SFMBT2, HSPD1, RHBDF2, KCNMA1, RPS6KA2, KCNIP1, SNCA, IL10RA, HCK, GNB4, RAPGEF2, SLC2A9, TLR2, EXOC6, EVL, PARP9, ARHGAP15, PRKCB, CPM, MGAT5, BCL2, SYT1, MAN2A1, CDK6, WDFY4, CD84, TRERF1, TIAM1, GCNT2, EPSTI1, TRIM38, P4HA1, MYO1E, SH3TC1, MAML3, RPS27A, OSBPL3, RPL13, IFNGR1, KCNQ3, ARHGAP32, SH3RF3, RBFOX1, RPS6KC1, TCF7L2, PRAM1, ZNG1E, APOC1, CSMD1, RBM47, ENOX2, PTMA, MITF, NPAS3, HERPUD1, PRKD3, STAU2, RPL11, SORL1, CTBP2, SRGAP1, L3MBTL4, SWAP70, SIPA1L2, PIP4K2A, TMSB4X, SLC1A3, SOX5, NKAIN2, RIN2, TGFB1, IL13RA1, PARP14, FCGR2A, TMCC3, TNS3, CYFIP1, IL17RA, CACNA1D, SYNDIG1, RNF150, NCKAP1L, BLNK, SYTL3, EPB41, RASSF2, CD81, GBE1, CD83, BCL6, MTHFD1L, SYT17, MOB1B, ATP11C, CHD7, TBXAS1, FTL, SYK, FBXW7, APBB1IP, LRCH1, TMEM65, SAMSN1, MEF2C, HTRA1, GMDS, TPT1, PAK1, OXR1, DOCK2, A2M, RASAL2, TMEM163, ITGAM, SAMD4A, ACSL4, PADI2, HIVEP3, MAN1A1, SRGN, NOTCH2, NRP1, CCND3, RPS3, LAT2, MTSS1, DOCK5, C2CD5, ASAH1, CD74, AMPD3, PIK3CD, ST3GAL1, RAP1GAP2, EML4, S100Z, LPCAT2, AHCYL2, CTSC, ATP6V1B2, B4GALT1, PELI1, GAREM1, INPP5D, ZEB1, HCLS1, ITPR2, LCP2, TLE4, DUSP1, TGFBR1, TET3, CD86, PIK3AP1, PLEKHA5, RPL41, PLEKHA2, CCDC50, FOXO1, TXNIP, CIITA, ENTPD1, RASA2, NCK2, NLGN4Y, TM6SF1, RGS10, RAD51B, OSBPL8, TMEM156, CPVL, MERTK, EPS8, TMEM165, VRK2, SLC39A10, NIBAN1, IPCEF1, MYO1F, GNA13, TANC2, TMEM117, NLK, SRGAP3, COTL1, APBA1, RBMS1, BCAR3, MAML2, FKBP5, MSRA, UTRN, CELF2, ABCC4, LITAF, STIM1, GPR155, SDCBP, HIF1A, GLS, ETV6, RPS15, TBC1D12, PLP1, RCSD1, MAF, TMSB10, CARD11, NUAK1, GRID2, FGD2, RPS19, DOCK10, LSAMP

Column: 13073_2021_933_MOESM9_ESM.xlsx-Table_S8-Table_S8
Caption: activity level of the top 5 TFs for each cell population were associated with COVID-1**9**  Additional file 9: Table S8. Differences in TF regulon activity scores comparing COVID-19 patients and controls
Genes (58): ZMAT4, TP73, ESR2, FOXJ1, DLX1, EMX2, FOXF2, SPI1, IKZF1, FOXC1, TP63, ONECUT1, CREB3L2, ALX4, NR2E1, ASCL1, KLF12, ARX, FOXQ1, SOX7, MEIS1, BACH1, IRF5, JDP2, NR2F2, NKX6-2, FOXC2, SOX6, MAFB, SOX9, HOXB3, RUNX3, HLF, SOX21, SOX2, PPARG, IRF8, CREB5, ZNF536, SIX3, FOSL2, TF, PAX6, TBX2, HES4, TEAD4, TAL1, RFX2, LHX6, VSX1, BCL6, ATF5, HEYL, GATA6, SOX5, PAX3, NEUROD2, FOXD2
